Paper: PMC4557796
Gene lists read by software from the paper's tables and supplementary files (Rummagene). Names were converted to human gene symbols, whatever the organism studied; row order is not kept.

Column: v1.xml-Table_2-Gene
Genes (6): ABCB11, ABCC3, ABCB1, ABCC4, ABCC2, ABCG2
